Paper: PMC12509860
Gene lists read by software from the paper's tables and supplementary files (Rummagene). Names were converted to human gene symbols, whatever the organism studied; row order is not kept.

Column: AMS-21-4-208192.nxml-Table_V-Gen_miRNA
Genes (5): UMOD, FTO, KLF9, LEP, ADIPOQ

Column: AMS-21-4-208192.nxml-Table_VII-Gene
Genes (5): FTO, LEP, ACE, AGT, UMOD
